Paper: PMC13777841
Source: Rummagene, which extracts columns of genes from supplementary tables. Genes are given as human symbols even where the study used another organism, and not in the table's order.

Column: v1.xml-Table_1-HDAC_Isoform
Genes (9): HDAC9, HDAC3, HDAC8, SIRT1, SIRT3, HDAC2, SIRT7, HDAC1, HDAC6
